Paper: PMC10332811
Source: Rummagene, which extracts columns of genes from supplementary tables. Genes are given as human symbols even where the study used another organism, and not in the table's order.

Column: elife-81863-supp1.docx-0-genes
Caption: primary visual cortex (VISp; Tasic et al., 2018; Hodge et al., 2019; Figure 1a, **Supplementary file 1**)  PVALB versus SST subclass differential gene expression analysis
Genes (72): ABTB3 ANKRD29 ATP5F1B ATP5MC3 ATRNL1 AUH CALN1 CEMIP CNTN5 ERBB4 ESRRG FAM81A FGF12 FMN1 GABRA1 GABRB2 GABRD GABRG3 GAD1 GOT1 GPR22 GRIA4 IDH3A IL1RAP IL1RAPL1 INPP4B KCNAB1 KCNAB3 KCNC2 KCNH7 KCNIP2 KCNJ3 KCNS3 LANCL1 LGI2 LRRC4C LRRTM4 LUZP2 MAN1A2 MDGA2 MDH1 ME3 MEF2C NDST3 NEK7 NTRK3 OSBPL1A OSBPL3 PLCXD3 PLXNA4 PPARGC1A PPFIA2 PRKCA PVALB SH3RF3 SHISA9 SLC4A4 SLIT2 SPARCL1 SRRM4 TAC1 TAFA2 TM6SF1 TMEM108 TMEM132C TRPC4 TRPS1 VWC2 WIF1 ZNF536 ZNF804A ZNF804B

Column: elife-81863-supp1.docx-1-genes
Caption: primary visual cortex (VISp; Tasic et al., 2018; Hodge et al., 2019; Figure 1a, **Supplementary file 1**)  PVALB versus SST subclass differential gene expression analysis
Genes (75): ADCY2 AGPAT4 BASP1 BCL11A CACNA1E CACNA2D3 CACNG3 CBLN4 CDH13 CDH4 CDH9 CHL1 CHRM3 CPLX2 DAPK1 DGKG DYNLL1 ELFN1 FSTL5 FXYD6 GALNT14 GAP43 GAS7 GDA GNG2 GNG4 GPM6A GRID2 GRIK3 GRIN3A GRM1 ILDR2 KCND3 LHFPL3 LINGO2 LRRC7 MAN1A1 MGAT4C NAV2 NCAM2 NELL1 NETO1 NETO2 NKAIN3 NPAS3 NPY NRXN3 OPRM1 PCDH11X PDE1A PENK PGRMC1 PRKCG PTPRR RAB3B RALYL RELN RGS17 RGS6 RPH3A RUNX1T1 SCN3B SEMA3E SEMA6A SHISA6 SLC24A3 SPON1 SST STXBP6 SYNPR TMEFF2 TRHDE TRPC6 TSPAN7 UNC13C
